Paper: PMC12351844
Gene lists read by software from the paper's tables and supplementary files (Rummagene). Names were converted to human gene symbols, whatever the organism studied; row order is not kept.

Column: 13023_2025_Article_3985.nxml-Table_5-Gene; 13023_2025_Article_3985.nxml-Table_6-Gene
Genes (6): OTC, SLC25A15, ASL, ASS1, CPS1, ARG1
